Paper: PMC3260476
Source: Rummagene, which extracts columns of genes from supplementary tables. Genes are given as human symbols even where the study used another organism, and not in the table's order.

Column: v1.xml-Table_1-Genes
Genes (8): ALCAM, COPB2, ELF3, EVPL, PLS1, PRKCI, RFC4, TACSTD2
